Paper: PMC8406226
Source: Rummagene, which extracts columns of genes from supplementary tables. Genes are given as human symbols even where the study used another organism, and not in the table's order.

Column: mbio.01770-21-st003.xlsx-bystander_vs_mock-Specificity; mbio.01770-21-st003.xlsx-bystander_vs_mock-Receptor
Genes (6): BST2, CD164, CD38, CD84, FUT4, SIGLEC1

Column: mbio.01770-21-st004.xlsx-infected_vs_mock-Specificity; mbio.01770-21-st004.xlsx-infected_vs_mock-Receptor
Genes (7): BST2, CD38, CD53, CD63, CD80, HLA-E, ITGA1
